Source: Rummagene, which extracts columns of genes from supplementary tables. Genes are given as human symbols even where the study used another organism, and not in the table's order.

Genes (5): ASPN, CTDSP2, FRZB, GDF5, MATN3
Column: 12885_2025_14939_MOESM1_ESM.docx-1-Patient_ID

Paper: PMC12596811
